Paper: PMC6203380 (part 1 of 4)
Source: Rummagene, which extracts columns of genes from supplementary tables. Genes are given as human symbols even where the study used another organism, and not in the table's order.

Column: pgen.1007688.s009.xls-ALL_LINES_SCREENED-Unnamed_9
Caption: <0.8 leaving 10,720 UAS-RNAi lines corresponding to 6,675 evolutionarily conserved genes for the screen (**S1 Table**)  Drosophila lines screened.All Drosophila genes the CG identifiers and gene symbols (http://flybase.org/) are shown corresponding to all screened Drosophila transformant lines (TRANSFORMANT_ID) and the corresponding construct identifiers (CONSTRUCT_ID). S19 scores, number of CAN Repeats and number of Off Target genes are indicated for each line. Human and mouse ortholog predictions for Drosophila genes are based on Inparanoid v6.1. Shown are the gene symbols for human and mouse seed orthologs (HOMSA, MUSMU) and human and mouse inparalogs (HOMSA-INP, MUSMU-INP). The Table also shows one-to-one and one-to-many relations of each Drosophila gene in human and mouse.(XLS)  Click here for additional data file
Genes (2476): AAAS, AADAT, AAMP, AAR2, AARS1, AARSD1, AASDH, AASDHPPT, AATF, ABAT, ABCA3, ABCB10, ABCB6, ABCB7, ABCC10, ABCC4, ABCE1, ABCF3, ABRA, ABT1, ACAA2, ACADS, ACADVL, ACAT1, ACBD3, ACBD5, ACIN1, ACLY, ACO1, ACO2, ACOT13, ACOT9, ACOX1, ACOX3, ACP1, ACSF3, ACTR10, ACTR2, ACTR5, ACY1, ACYP1, ACYP2, ADA2, ADAM17, ADAT2, ADCK1, ADCK5, ADCY1, ADCY3, ADHFE1, ADI1, ADK, ADO, ADPGK, ADRA1A, ADRA2A, ADRM1, ADSL, AFG1L, AFMID, AGA, AGGF1, AGK, AGL, AGPS, AHCY, AIFM1, AIFM3, AIG1, AIMP2, AK2, AK6, AKAP1, AKAP10, AKAP17A, AKTIP, ALDH18A1, ALDH4A1, ALDH5A1, ALDH6A1, ALDH7A1, ALG12, ALG13, ALG14, ALG6, ALG8, ALG9, ALKBH4, ALYREF, AMD1, AMDHD2, AMN, AMT, ANAPC1, ANAPC10, ANAPC2, ANAPC5, ANAPC7, ANKFN1, ANKMY2, ANKRD13C, ANKRD29, ANKRD49, ANKRD50, ANKRD54, ANKRD6, ANKS3, ANLN, AP1M1, AP2M1, AP2S1, AP3D1, AP3S1, APEX1, APLF, APMAP, APRT, AREL1, ARF1, ARF6, ARFGAP1, ARFGEF3, ARFRP1, ARGLU1, ARHGAP39, ARHGEF17, ARID2, ARIH1, ARL1, ARL6, ARL6IP1, ARL6IP4, ARMC6, ARMH3, ARPC2, ARPC3, ARV1, ARX, ASCC1, ASCC2, ASCL1, ASF1B, ASIC4, ASIC5, ASL, ASPG, ASPM, ASPSCR1, ASRGL1, ASTE1, ATAD1, ATAD5, ATE1, ATF7IP, ATG101, ATG12, ATG16L1, ATG3, ATG7, ATIC, ATM, ATOH7, ATOSA, ATOX1, ATP5F1A, ATP5F1B, ATP5F1C, ATP5IF1, ATP5PB, ATP5PO, ATP6AP2, ATP6V0B, ATP6V0C, ATP6V0D1, ATP6V0E1, ATP6V1A, ATP6V1B2, ATP6V1C1, ATPAF1, ATPSCKMT, ATR, ATXN1, ATXN10, ATXN7L3, AUH, B3GALT6, B3GLCT, B4GALT7, B9D1, B9D2, BAG2, BAG3, BAIAP3, BAP1, BAZ1A, BBOX1, BBS4, BBS9, BBX, BCAS2, BCCIP, BCDIN3D, BCORL1, BCS1L, BDH1, BECN1, BICC1, BICDL1, BIRC5, BKGD, BLM, BLOC1S1, BLOC1S6, BLTP1, BLTP2, BLVRB, BMPER, BMPR2, BMS1, BOLA1, BOLL, BORA, BORCS5, BORCS6, BPHL, BRAP, BRD4, BRD7, BRD8, BRF1, BRI3, BRIX1, BRK1, BTAF1, BTBD9, BUB1, BUB3, BUD23, BYSL, C12orf57, C15orf40, C1D, C1GALT1, C1orf50, C22orf23, C2CD3, C2CD5, C2orf42, C3orf38, C5orf22, C5orf63, C7orf25, C8orf33, C9orf85, CACFD1, CACHD1, CACTIN, CALR, CAMKMT, CAND1, CAPN15, CAPRIN1, CARM1, CARS1, CARS2, CASC3, CASD1, CASK, CAT, CBS, CC2D2A, CCDC12, CCDC124, CCDC13, CCDC170, CCDC174, CCDC22, CCDC25, CCDC39, CCDC43, CCDC47, CCDC59, CCDC86, CCDC93, CCNC, CCNH, CCNK, CCNY, CCT2, CCT3, CCT4, CCT5, CCT7, CD109, CD2BP2, CD63, CDA, CDAN1, CDC16, CDC20, CDC23, CDC27, CDC37, CDC40, CDC45, CDC5L, CDC7, CDIP1, CDIPT, CDK10, CDK14, CDK5, CDK5RAP1, CDK7, CDK9, CDKAL1, CDO1, CDT1, CECR2, CENPE, CEP104, CEP164, CEP97, CERK, CERT1, CFAP157, CFAP20, CFAP263, CFAP299, CFAP52, CFAP58, CFAP61, CFAP91, CHAC1, CHAC2, CHAF1A, CHAT, CHCHD1, CHCHD4, CHDH, CHEK2, CHLSN, CHMP6, CHMP7, CHRAC1, CHRD, CHTF18, CIAO2A, CIAO2B, CIAPIN1, CISD2, CLASRP, CLCN7, CLEC16A, CLINT1, CLN3, CLNS1A, CLP1, CLPTM1, CLPX, CLSPN, CLXN, CMPK1, CMTR1, CMTR2, CNBD2, CNEP1R1, CNIH4, CNOT1, CNOT11, CNOT2, CNOT3, CNOT4, CNOT9, CNPY2, CNPY4, CNTROB, COA1, COA5, COA8, COASY, COG1, COG2, COG3, COG5, COG6, COG7, COLEC11, COMMD10, COMMD2, COMMD3, COPA, COPB1, COPG1, COPS2, COPS3, COPS4, COPS6, COPS9, COQ2, COQ3, COQ4, COQ5, COQ7, COQ9, CORIN, CORO7, COX11, COX15, COX18, COX5A, COX5B, COX7C, CPAP, CPM, CPOX, CPSF1, CPSF2, CPSF3, CPSF4, CPVL, CRAMP1, CRBN, CREBL2, CREBRF, CRIPT, CRLS1, CRYL1, CS, CSAD, CSE1L, CSPG4, CSTF1, CTDNEP1, CTDP1, CTNNAL1, CTNNB1, CTNNBL1, CTSB, CTSD, CTSF, CTU1, CUEDC2, CUL1, CUL2, CUL3, CUTA, CWC22, CWC25, CWF19L1, CXXC1, CYB5D1, CYB5R4, CYC1, CYLD, CYP4V2, D2HGDH, DAD1, DALRD3, DAP3, DARS1, DARS2, DAZAP1, DBF4, DBNL, DBT, DCAF1, DCAF10, DCAF11, DCAF13, DCAF5, DCAKD, DCHS1, DCLRE1A, DCP2, DCPH1, DCST1, DCTD, DCTN1, DCTN2, DCTN4, DCTN5, DCUN1D3, DDB1, DDC, DDOST, DDRGK1, DDX1, DDX10, DDX18, DDX20, DDX23, DDX31, DDX4, DDX42, DDX46, DDX49, DDX51, DDX52, DDX54, DDX55, DDX56, DDX6, DEAF1, DENR, DEPDC5, DERA, DESI2, DET1, DFFB, DGAT1, DGCR8, DGKE, DHDDS, DHODH, DHPS, DHRS7, DHX15, DHX33, DHX35, DHX36, DHX8, DHX9, DIMT1, DIS3, DKC1, DLD, DLG5, DMAP1, DNA2, DNAAF11, DNAAF3, DNAAF5, DNAAF6, DNAH3, DNAH7, DNAH9, DNAI1, DNAI2, DNAI7, DNAJB11, DNAJC1, DNAJC11, DNAJC12, DNAJC13, DNAJC17, DNAJC19, DNAJC2, DNAJC21, DNAJC22, DNAJC24, DNAJC3, DNAJC7, DNAJC8, DNAL1, DNAL4, DNALI1, DOLK, DONSON, DPAGT1, DPCD, DPEP1, DPH1, DPH2, DPH6, DPH7, DPM1, DPY30, DPYD, DR1, DRC1, DRC11, DRC2, DRC3, DRC4, DRC5, DRC8, DRC9, DRG1, DROSHA, DSCC1, DSPP, DTNBP1, DTWD2, DTYMK, DUS2, DUS3L, DUSP11, DUSP12, DUSP22, DUT, DYNC1H1, DYNLL2, DYNLRB2, DYNLT1, DYNLT5, DYRK1A, DYRK4, EARS2, EBNA1BP2, ECD, ECH1, ECHDC3, ECHS1, ECI1, ECI2, ECPAS, ECSIT, ECT2, EDC3, EDC4, EDEM2, EDEM3, EDF1, EED, EEF1AKMT1, EEF1AKMT2, EEF1G, EFHB, EFHC2, EFTUD2, EGFL7, EGFLAM, EIF2AK4, EIF2B1, EIF2B2, EIF2B4, EIF2B5, EIF2S1, EIF3A, EIF3B, EIF3D, EIF3E, EIF3H, EIF3I, EIF3J, EIF3L, EIF4G2, EIF5, EIF5B, EIPR1, ELAC2, ELOC, ELOVL6, ELP1, ELP2, ELP3, ELP4, EMC10, EMC2, EMC4, EMC6, EMC7, EMG1, ENDOG, ENDOU, ENOPH1, ENPEP, EOGT, EPB41L4A, EPG5, EPHX1, EPRS1, ERCC1, ERCC2, ERCC3, ERCC4, ERCC5, ERGIC3, ERH, ERI2, ERMP1, ERP29, ERP44, ESF1, ESS2, ETF1, ETFA, ETFB, ETFDH, ETFRF1, ETHE1, EXD2, EXO1, EXOC1, EXOC2, EXOC3, EXOC4, EXOC7, EXOC8, EXOSC1, EXOSC10, EXOSC2, EXOSC3, EXOSC4, EXOSC5, EXOSC7, EXT1, EXT2, EXTL3, FAABTP, FAF1, FAF2, FAH, FAHD1, FAIM, FAM193A, FAM32A, FAM8A1, FAM91A1, FANCI, FARS2, FARSA, FARSB, FASN, FASTKD4, FAT4, FAXC, FBXL14, FBXL15, FBXL16, FBXL4, FBXL6, FBXL7, FBXO11, FBXO28, FBXO45, FBXW5, FCF1, FDX1, FDXR, FECH, FEM1B, FEN1, FHOD3, FIBP, FICD, FIG4, FIP1L1, FITM2, FKBP2, FKBP8, FKRP, FLCN, FLII, FNTA, FNTB, FOCAD, FOXN2, FOXN3, FPGS, FRA10AC1, FRRS1, FRY, FTSJ1, FTSJ3, FUZ, FYRD1, FZR1, G6PD, GABARAP, GABBR2, GADD45GIP1, GALE, GALM, GALNT2, GAPDH, GAPVD1, GAR1, GART, GATAD1, GBF1, GBX2, GCAT, GCC1, GCC2, GCH1, GCLC, GCNA, GDAP2, GDPGP1, GEMIN5, GEN1, GET3, GFI1, GFM1, GFUS, GGACT, GGH, GGPS1, GHITM, GINS1, GINS2, GINS3, GLCE, GLDC, GLDN, GLE1, GLMN, GLO1, GLOD4, GLRX2, GLRX5, GLTPD2, GLUL, GLYCTK, GMDS, GMPPA, GMPPB, GMPS, GNAS, GNG13, GNL3L, GNPAT, GNPNAT1, GOLGA5, GOLGB1, GOLPH3, GORASP2, GOSR2, GOT1, GOT2, GPAA1, GPATCH1, GPATCH4, GPCPD1, GPD2, GPHN, GPI, GPKOW, GPN1, GPN2, GPN3, GPR180, GPR84, GPS1, GPS2, GRHPR, GRIN1, GRINA, GRPEL1, GRWD1, GRXCR2, GSKIP, GSTZ1, GTF2A1, GTF2A2, GTF2E1, GTF2E2, GTF2F1, GTF2F2, GTF2H1, GTF2H3, GTF3A, GTF3C1, GTF3C3, GTPBP1, GTPBP10, GTPBP2, GTSF1, GUCD1, GUF1, GUSB, HACD3, HACL1, HADHA, HADHB, HAGH, HARBI1, HAT1, HCCS, HCFC1, HDAC3, HDC, HDDC3, HDHD2, HDHD3, HDLBP, HEATR1, HEATR3, HEATR6, HECA, HECTD1, HELQ, HENMT1, HERC2, HEXD, HGD, HGS, HHAT, HHEX, HIBADH, HIBCH, HID1, HINFP, HINT3, HIRA, HM13, HMCES, HMG20A, HMGXB4, HMX3, HOXC6, HPD, HPF1, HPGD, HPGDS, HPN, HPS4, HPS5, HS2ST1, HSD17B10, HSD17B12, HSD17B14, HSD17B4, HSDL1, HSDL2, HSPA5, HSPA8, HSPA9, HSPBP1, HSPD1, HTATSF1, HTT, HUWE1, HYI, HYKK, HYOU1, IBA57, IBTK, ICMT, IDE, IDH1, IDH3A, IDH3B, IDS, IDUA, IER3IP1, IFI30, IFT122, IFT140, IFT38, IFT56, IFT57, IGBP1, IGFALS, IGSF9, IK, IKZF5, ILF2, ILK, IMMP1L, IMMT, IMP3, INO80, INO80B, INPP1, INPP5F, INTS10, INTS11, INTS12, INTS14, INTS15, INTS2, INTS5, INTS7, INTS8, INTS9, IPMK, IPO13, IPO4, IPO9, IQUB, ISCA2, ISCU, ISOC1, ISYNA1, ITFG1, ITPA, IYD, JARID2, JKAMP, JMJD4, JMJD6, JTB, KANSL3, KAT5, KAT7, KATNB1, KAZN, KCMF1, KCNMA1, KDM1A, KDSR, KHK, KIAA0513, KIAA0930, KIDINS220, KIF16B, KIF17, KIF3A, KIFAP3, KIFBP, KLF5, KLHDC3, KLHDC4, KLHL17, KLHL18, KLHL20, KLHL27, KMO, KNTC1, KPNB1, KRI1, KRR1, KTI12, KXD1, KY, LACTB2, LAMA5, LAMC1, LAMTOR1, LAMTOR3, LAMTOR4, LAMTOR5, LANCL3, LAP3, LARP6, LARP7, LARS2, LASP1, LBX1, LBX2, LENG8, LEO1, LETM1, LETMD1, LIAS, LIG3, LIG4, LIN52, LIN54, LIPE, LIPT1, LIX1L, LMAN1, LMLN, LNPK, LONP1, LPCAT3, LRMDA, LRP11, LRP2, LRP4, LRPAP1, LRPPRC, LRR1, LRRC20, LRRC40, LRRC49, LRRC57, LRRFIP2, LRRK1, LSM1, LSM10, LSM11, LSM7, LTA4H, LTAP1, LTN1, LTV1, LYPLAL1, LYST, LYZ, LZTR1, MACO1, MAD2L1, MAD2L2, MAEA, MAN2B1, MANBA, MAP2K4, MAP3K4, MAPDA, MAPKAP1, MASTL, MAX, MBD5, MBOAT7, MBTPS1, MBTPS2, MCC, MCCC1, MCM2, MCM4, MCM5, MCM6, MCM8, MCMBP, MCPH1, MCRS1, MCU, MDH1, MDH2, MDN1, ME3, MEAF6, MED1, MED10, MED11, MED14, MED15, MED16, MED17, MED18, MED19, MED23, MED24, MED25, MED27, MED28, MED29, MED30, MED31, MED4, MED6, MED7, MED8, MEGF8, MEIOB, MEPCE, METAP1D, METAP2, METTL1, METTL14, METTL18, METTL22, METTL23, METTL25B, METTL9, MFAP1, MFF, MFSD1, MFSD11, MFSD6, MFSD8, MGAT1, MGAT3, MGST1, MIA3, MIB1, MIB2, MICU1, MICU3, MIEN1, MIMS2, MINDY3, MINPP1, MIOS, MIOX, MIPEP, MITD1, MKLN1, MKS1, MKX, MLEC, MLH1, MLX, MMGT1, MNAT1, MNX1, MOB4, MOCOS, MOCS2, MOCS3, MOGS, MORN3, MORN4, MORN5, MOS, MOV10L1, MOXD1, MPC1, MPC2, MPDU1, MPHOSPH10, MPHOSPH6, MPND, MPV17, MRE11, MRGBP, MRI1, MRM2, MRM3, MRPL1, MRPL10, MRPL12, MRPL13, MRPL14, MRPL15, MRPL16, MRPL17, MRPL18, MRPL19, MRPL2, MRPL20, MRPL21, MRPL22, MRPL24, MRPL27, MRPL28, MRPL3, MRPL30, MRPL32, MRPL33, MRPL35, MRPL36, MRPL37, MRPL38, MRPL39, MRPL4, MRPL40, MRPL41, MRPL43, MRPL44, MRPL46, MRPL47, MRPL48, MRPL50, MRPL51, MRPL52, MRPL54, MRPL55, MRPL58, MRPS10, MRPS11, MRPS14, MRPS15, MRPS18C, MRPS2, MRPS22, MRPS23, MRPS24, MRPS25, MRPS26, MRPS28, MRPS30, MRPS31, MRPS33, MRPS35, MRPS7, MRPS9, MRTO4, MSANTD1, MSH2, MSL1, MSL2, MSL3, MSS51, MTAP, MTERF4, MTG2, MTHFD1, MTHFR, MTHFS, MTHFSD, MTMR9, MTO1, MTPAP, MTPN, MTRES1, MTREX, MTRFR, MTTP, MUL1, MUSK, MVD, MYD88, MYLIP, MYO6, MYO7A, MYORG, N4BP2, NAA35, NAA50, NAA60, NADSYN1, NAGA, NAGK, NALCN, NANP, NAPG, NAPRT, NARS1, NARS2, NAXE, NBN, NCAM2, NCAPD2, NCAPG, NCAPH, NCBP1, NCBP2, NCDN, NCKAP1, NCLN, NCOA5, NCS1, NDC1, NDNF, NDOR1, NDUFA12, NDUFA13, NDUFA2, NDUFA7, NDUFA9, NDUFAB1, NDUFAF1, NDUFAF4, NDUFAF5, NDUFAF7, NDUFB10, NDUFB7, NDUFS1, NDUFS2, NDUFS4, NDUFS6, NDUFS8, NDUFV1, NEDD8, NEK2, NELFA, NELFCD, NEURL1, NEURL2, NF1, NF2, NFS1, NFX1, NFXL1, NFYA, NFYB, NFYC, NGDN, NGLY1, NHP2, NIM1K, NINJ1, NINJ2, NIP7, NISCH, NIT1, NIT2, NLE1, NLK, NMD3, NME6, NME7, NOA1, NOAZFP, NOC2L, NOC3L, NOC4L, NOCT, NOL10, NOL12, NOL6, NOL8, NOL9, NOLC1, NOP58, NOSIP, NOX5, NPC1, NPC2, NPEPPS, NPRL3, NR2E3, NR6A1, NRBP1, NRDC, NRDE2, NSA2, NSFL1C, NSMCE1, NSMCE2, NSMCE4A, NSUN4, NSUN7, NT5E, NTAN1, NTAQ1, NTHL1, NTPCR, NUB1, NUBP1, NUDCD1, NUDT14, NUDT18, NUDT21, NUDT6, NUFIP1, NUP107, NUP153, NUP155, NUP160, NUP188, NUP205, NUP214, NUP43, NUP54, NUP58, NUP62CL, NUP85, NUP88, NUP93, NUP98, NUTF2, NWD2, OAF, OAT, OCIAD1, ODAD1, ODAD4, OGA, OGFOD1, OGG1, OGT, OLA1, OPA3, OPLAH, OPN4, ORC1, ORC2, ORC3, ORC4, ORC5, OSCP1, OSGEP, OSTM1, OTUB1, OTUD5, OXSM, P4HB, PA2G4, PABPN1, PACRG, PAF1, PAFAH1B1, PAH, PAICS, PALS1, PANK4, PARG, PARK7, PARL, PARS2, PASK, PAX6, PAXBP1, PBDC1, PC, PCCB, PCDH15, PCF11, PCGF3, PCID2, PCIF1, PCMT1, PCNX1, PCSK6, PCYT2, PDCD10, PDCD11, PDCD2, PDCD6IP, PDCL, PDE11A, PDE12, PDE6D, PDIA5, PDSS2, PDZD11, PDZD8, PEBP1, PELP1, PEPD, PES1, PEX1, PEX11G, PEX12, PEX13, PEX19, PEX2, PEX5, PFAS, PFDN1, PFDN2, PFDN4, PFDN5, PGAP2, PGAP3, PGBD4, PGGHG, PGGT1B, PGLYRP1, PGM3, PGP, PGPEP1, PHAF1, PHAX, PHB1, PHF10, PHF14, PHF5A, PHGDH, PHKB, PHOSPHO1, PHRF1, PI4KA, PI4KB, PICK1, PIEZO1, PIF1, PIGA, PIGB, PIGC, PIGG, PIGL, PIGO, PIGP, PIGT, PIGU, PIGV, PIGW, PIH1D1, PIKFYVE, PIN1, PIN4, PINK1, PISD, PITHD1, PITPNC1, PITRM1, PKMYT1, PLA2G15, PLA2G3, PLAA, PLB1, PLCB4, PLCXD3, PLD3, PLGRKT, PLK1, PLK4, PMPCA, PMPCB, PNISR, PNN, PNPT1, POFUT2, POGLUT1, POLA1, POLA2, POLD1, POLDIP2, POLE, POLE2, POLE3, POLH, POLI, POLQ, POLR1B, POLR1C, POLR1F, POLR2B, POLR2C, POLR2H, POLR2I, POLR2L, POLR3A, POLR3B, POLR3C, POLR3D, POLR3H, POMP, POMT2, POP4, POP5, POP7, POR, PORCN, PPAN, PPAT, PPCDC, PPCS, PPIB, PPID, PPIF, PPIH, PPIL1, PPIL2, PPIL4, PPM1L, PPOX, PPP1R21, PPP1R36, PPP1R37, PPP1R3D, PPP1R7, PPP3R1, PPP4R2, PPP5C, PPP6C, PPT1, PPTC7, PPWD1, PRADC1, PRC1, PRCP, PRDM1, PRDX3, PRDX4, PRDX5, PRDX6, PREP, PRIM1, PRKG1, PRKN, PRLHR, PRMT5, PRMT7, PRODH, PROM2, PRP4K, PRPF18, PRPF19, PRPF3, PRPF31, PRPF38B, PRPF39, PRPF4, PRPF6, PRPF8, PRR36, PRSS12, PRUNE1, PSAT1, PSENEN, PSMA1, PSMA2, PSMA5, PSMA6, PSMB1, PSMB2, PSMB4, PSMB6, PSMC1, PSMC2, PSMC3, PSMC5, PSMD11, PSMD12, PSMD14, PSMD2, PSMD6, PSMD7, PSMD8, PSMD9, PSME3, PSMG2, PSPH, PSTK, PTCD1, PTCD3, PTER, PTGES2, PTK7, PTOV1, PTPA, PTPN23, PTPRB, PTRHD1, PTS, PUDP, PUF60, PUS1, PWP1, PWP2, PXYLP1, PYM1, QKI, QRICH2, QRSL1, RAB10, RAB14, RAB21, RAB23, RAB2A, RAB30, RAB3GAP1, RAB3GAP2, RAB43, RABAC1, RABEP1, RABGGTA, RABGGTB, RABL3, RACGAP1, RACK1, RAD1, RAD17, RAD50, RAD51, RAD51C, RAD54L, RAD54L2, RAE1, RALBP1, RAN, RANGAP1, RAP1GDS1, RAPGEF1, RAPGEF4, RAPSN, RARS1, RAX, RB1CC1, RBBP4, RBBP5, RBFA, RBKS, RBM17, RBM18, RBM22, RBM39, RBM42, RBM7, RBM8A, RBPJ, RBSN, RBX1, RCC1, RCC2, RCE1, RCL1, RCN2, RDH13, REM1, RER1, RET, REV3L, REXO2, RFC1, RFC2, RFC3, RFC5, RFT1, RGN, RGP1, RGS12, RHOA, RIBC2, RIC1, RIF1, RINT1, RIOK1, RIOK2, RMC1, RMND1, RNASEH1, RNASEH2A, RNASEH2C, RNASET2, RNF10, RNF123, RNF181, RNF185, RNF220, RNF25, RNF41, RNF7, RNMT, RO60, ROGDI, ROMO1, RPAP1, RPAP3, RPF1, RPF2, RPIA, RPL11, RPL18, RPL23, RPL28, RPL35A, RPL37, RPL37A, RPLP0, RPLP2, RPRD2, RPS13, RPS14, RPS15A, RPS23, RPS24, RPS27A, RPS29, RPS3, RPS8, RPTOR, RPUSD2, RRAS2, RREB1, RRM1, RRM2, RRP15, RRP36, RRP8, RSF1, RSL1D1, RSPH3, RSPH9, RSRC2, RSU1, RTCA, RTCB, RTF2, RTN4IP1, RUBCN, RUNX1, RUVBL2, RWDD1, RYK, SACM1L, SAE1, SAMD8, SAMHD1, SAMM50, SAP130, SAP18, SAPCD2, SARDH, SARNP, SARS2, SART1, SART3, SASS6, SAV1, SBDS, SBK1, SBNO1, SCAF4, SCAI, SCAMP4, SCCPDH, SCFD1, SCNN1B, SCO1, SCP2, SCPEP1, SCRIB, SCYL1, SDAD1, SDC3, SDCCAG8, SDE2, SDHAF2, SDHAF4, SDR39U1, SEC11C, SEC61B, SEC62, SEL1L, SELENBP1, SENP1, SENP2, SENP8, SEPHS1, SEPSECS, SEPTIN7, SERAC1, SERF2, SERGEF, SETD4, SETDB1, SETMAR, SF1, SF3A1, SF3A2, SF3A3, SF3B1, SF3B2, SF3B3, SF3B4, SF3B5, SF3B6, SFSWAP, SFT2D1, SFT2D3, SFXN2, SGPL1, SGSH, SH3BP5L, SH3RF1, SHOC2, SHPRH, SHQ1, SHROOM4, SIK3, SIL1, SINHCAF, SIRT1, SIRT2, SIRT4, SIRT6, SIRT7, SKIC8, SKOR1, SKP1, SKP2, SLBP, SLC12A9, SLC16A14, SLC18A3, SLC22A13, SLC24A2, SLC25A1, SLC25A10, SLC25A11, SLC25A17, SLC25A19, SLC25A20, SLC25A21, SLC25A26, SLC25A27, SLC25A29, SLC25A3, SLC25A32, SLC25A34, SLC25A42, SLC25A44, SLC26A11, SLC29A3, SLC30A1, SLC30A2, SLC30A7, SLC30A9, SLC31A1, SLC32A1, SLC33A1, SLC35A2, SLC35B1, SLC35B2, SLC35D1, SLC35F5, SLC35G1, SLC35H1, SLC38A10, SLC38A11, SLC39A13, SLC39A2, SLC39A9, SLC3A1, SLC4A1AP, SLC52A3, SLC5A7, SLC66A2, SLC66A3, SLC6A1, SLC6A4, SLC7A14, SLC7A6OS, SLC7A9, SLC8B1, SLC9A8, SLCO4A1, SLCO5A1, SLMAP, SLU7, SMARCAD1, SMARCB1, SMC2, SMC3, SMC4, SMC5, SMC6, SMDT1, SMG5, SMG6, SMG9, SMIM8, SMO, SMPD1, SMS, SMTN, SMU1, SMUG1, SMYD4, SMYD5, SNAI2, SNAP25, SNAP29, SNAPC3, SNF8, SNRK, SNRNP70, SNRPD1, SNRPD3, SNU13, SNUPN, SNX16, SNX9, SOD1, SOD2, SON, SORD, SOX8, SP8, SPART, SPAST, SPATA2L, SPCS3, SPEF1, SPHK2, SPINT1, SPINT3, SPON1, SPON2, SPOUT1, SPR, SPRTN, SPTAN1, SPTBN5, SPTLC1, SPTY2D1, SQOR, SRBD1, SRCAP, SRD5A3, SREK1IP1, SRM, SRP14, SRP54, SRP68, SRR, SRRD, SRRM1, SRRM2, SRRT, SRSF1, SRSF2, SRSF7, SSB, SSR2, SSRP1, STK10, STK11IP, STK16, STOML2, STT3A, STUB1, STX17, STX5, STX8, STXBP1, SUCLA2, SUCLG1, SUCO, SUFU, SUGP1, SULT4A1, SUMF1, SUOX, SUPT16H, SUPT3H, SUPT5H, SUPT6H, SUPV3L1, SURF4, SURF6, SUSD2, SUZ12, SVEP1, SVIP, SVOPL, SWT1, SYAP1, SYF2, SYMPK, SYNJ1, SYS1, SYT12, SYT7, SYVN1, TACO1, TADA1, TADA2B, TADA3, TAF10, TAF12, TAF13, TAF2, TAF6, TAF8, TALDO1, TANGO2, TARBP1, TARDBP, TASP1, TBC1D13, TBC1D19, TBC1D23, TBC1D24, TBC1D31, TBC1D5, TBC1D7, TBCA, TBCB, TBCC, TBCD, TBCEL, TBL3, TBPL1, TBX20, TBX6, TCAIM, TCF25, TCHH, TCP1, TDG, TDO2, TDP1, TDRD1, TDRD3, TDRD7, TDRD9, TDRKH, TECPR1, TECPR2, TEKT2, TELO2, TENT2, TEX10, TEX2, TEX9, TFAP4, TFB1M, TFIP11, TH, THEM6, THG1L, THOC1, THOC5, THOC6, THOC7, TIGD5, TIMELESS, TIMM10, TIMM13, TIMM29, TIMM44, TIMM50, TIMM8B, TIMM9, TIMMDC1, TK2, TLR2, TLR4, TM2D2, TM2D3, TM9SF3, TM9SF4, TMCO1, TMEM115, TMEM131, TMEM134, TMEM135, TMEM147, TMEM165, TMEM167A, TMEM169, TMEM170A, TMEM179, TMEM18, TMEM181, TMEM184B, TMEM186, TMEM198, TMEM209, TMEM214, TMEM222, TMEM223, TMEM234, TMEM242, TMEM245, TMEM256, TMEM26, TMEM267, TMEM35A, TMEM41B, TMEM43, TMEM53, TMEM60, TMEM64, TMEM65, TMEM67, TMEM68, TMEM94, TMLHE, TMPRSS15, TMTC2, TMTC3, TMX3, TNK2, TOMM70, TONSL, TOP1, TOP3A, TOP3B, TOPBP1, TOPORS, TPGS2, TPP2, TPR, TRABD, TRAF6, TRAIP, TRAPPC11, TRAPPC12, TRAPPC13, TRAPPC2, TRAPPC2L, TRAPPC3, TRAPPC4, TRAPPC5, TRAPPC6B, TRAPPC8, TRAPPC9, TRDMT1, TRHR, TRIAP1, TRIM45, TRIM71, TRIP13, TRMO, TRMT10A, TRMT10C, TRMT13, TRMT44, TRMT5, TRMT6, TRMT61A, TRNAU1AP, TRPA1, TRPT1, TRUB2, TSC1, TSC2, TSC22D1, TSEN2, TSFM, TSG101, TSN, TSPAN33, TSPO, TSR1, TSSC4, TTC12, TTC14, TTC27, TTC28, TTC36, TTC8, TTF2, TTI1, TTLL1, TTLL12, TTLL4, TTLL8, TTN, TUBGCP2, TUBGCP3, TUBGCP4, TUBGCP5, TUFM, TWSG1, TXN2, TXNDC15, TXNL1, TXNL4A, TXNRD2, TYMS, U2AF2, U2SURP, UBA3, UBA5, UBA52, UBAC1, UBE2G1, UBE2G2, UBE2H, UBE2I, UBE2J2, UBE2K, UBE2M, UBE2O, UBE2V1, UBE2W, UBE3C, UBE4A, UBE4B, UBIAD1, UBL3, UBLCP1, UBR3, UBR4, UBR5, UBR7, UBXN1, UBXN4, UBXN6, UBXN7, UCHL5, UCKL1, UFC1, UFD1, UFL1, UGCG, UGDH, UGP2, UGT8, UMPS, UPB1, UPF2, UPRT, UQCC1, UQCRB, UQCRC2, UQCRQ, URM1, USB1, USE1, USP1, USP10, USP14, USP34, USP6NL, USP7, UTP15, UTP18, UTP20, UTP3, UTP4, UTP6, UXS1, VAC14, VAMP7, VBP1, VCL, VCP, VCPIP1, VEPH1, VIPAS39, VIRMA, VMA12, VPS13D, VPS18, VPS25, VPS26C, VPS28, VPS29, VPS33A, VPS35, VPS35L, VPS37A, VPS39, VPS50, VPS53, VPS72, VPS8, VTI1A, VWA8, WAC, WARS1, WARS2, WASHC4, WASHC5, WBP11, WBP4, WDFY3, WDHD1, WDPCP, WDR1, WDR12, WDR18, WDR19, WDR26, WDR3, WDR33, WDR35, WDR36, WDR37, WDR4, WDR43, WDR48, WDR5, WDR55, WDR59, WDR7, WDR70, WDR74, WDR83, WDR83OS, WDR89, WDR91, WDTC1, WFS1, WLS, WNT4, WRN, WTAP, WWOX, XBP1, XDH, XPA, XPO1, XPO5, XPO6, XPR1, XRCC2, XRCC3, XRCC5, XRN1, XRN2, XXYLT1, XYLB, YARS1, YARS2, YEATS2, YEATS4, YIPF6, YJU2, YME1L1, YOD1, YPEL5, YRDC, YTHDC1, YY1, YY2, ZC2HC1A, ZC3H15, ZC3H18, ZC4H2, ZCCHC10, ZCCHC8, ZDHHC17, ZDHHC23, ZDHHC24, ZER1, ZFYVE28, ZMAT2, ZMAT5, ZMPSTE24, ZMYND10, ZMYND11, ZMYND8, ZNF277, ZNF593, ZNF706, ZNF800, ZNF830, ZNFX1, ZNHIT1, ZPR1, ZW10
